Paper: PMC9332043
Gene lists read by software from the paper's tables and supplementary files (Rummagene). Names were converted to human gene symbols, whatever the organism studied; row order is not kept.

Column: biomolecules-12-01016.nxml--Abbreviation
Caption: 557 results (73 reviews). A list of abbreviations of the biomolecules is presented in **Table 1**  List of abbreviations regarding biomolecule typesCD45CD206ILIL-1raKA1mGluR2MMPNMDAR1PGP9.5TNFVEGF
Genes (8): GRIK4, GRIN1, IL1RN, MRC1, PTPRC, TNF, UCHL1, VEGFA
